Paper: PMC8884903 (part 3 of 3)
Gene lists read by software from the paper's tables and supplementary files (Rummagene). Names were converted to human gene symbols, whatever the organism studied; row order is not kept.

Column: jci-132-149473-s122.xlsx-162_gene_list-162_common_gene_cell_primary_tumor_blood_recurrent_tumor_metastasis_tumor_overlap_after_all_the_groups_together
Caption: Supplemental table 1
Genes (120): ABCC3, ABCD2, ABCD4, ACADM, AGA, AGBL3, ANKS4B, APP, ARHGEF4, ARL6IP6, ATP11B, ATP5F1D, BCO1, BTNL2, CAMK2G, CAPRIN2, CBX4, CCDC39, CCDC40, CDCA7, CDKN2C, CDNF, CEP72, CFAP184, CHD3, CLDN18, COX6B2, CPA1, CRHBP, CRY1, DHDH, DMGDH, DSC1, DTX1, EFEMP2, EIF4EBP1, ENTREP3, EPX, ERAL1, FABP7, GLDN, GLRX, GLYAT, GMPR2, GPR84, GRIN2D, GTSF1, H2AZ2, HACL2, HEPACAM, HEPACAM2, IDUA, IGFBPL1, INTS12, KBTBD13, KCNV1, KLRD1, KPTN, LMAN1L, LRIG1, LRIG3, LRRC1, LRRC52, LTBP4, MAFK, MBNL1, MCOLN1, MEIS3, MIA2, MKNK1, MOS, MPZL1, MST1, MYO1A, MZF1, NFATC1, NIPA2, OOEP, PALM, PHACTR3, PNMA3, PPP1R7, PRDM15, PRDX6, PSIP1, PTPRR, RAB43, RAB9B, RAVER1, RHBDL1, RHOT2, RNF121, RPH3A, RYK, SAR1B, SCAPER, SCNN1G, SCRN2, SELPLG, SH3RF2, SIN3B, SLC26A5, SLC38A3, SLC4A8, SLC60A1, SMG7, SPINK13, ST14, STMN3, STRN4, TBC1D7, TBX6, TCF7L1, TMOD2, TMX1, TRAPPC6B, TRIM55, UBL7, UCKL1, WWOX
